Paper: PMC9705299
Gene lists read by software from the paper's tables and supplementary files (Rummagene). Names were converted to human gene symbols, whatever the organism studied; row order is not kept.

Column: 41467_2022_34854_MOESM4_ESM.xlsx-Fig_4a-Unnamed_0
Genes (38): ATF1 PPARA HNF4A NR2C2 ETV4 TEAD3 TEAD2 BACH1 ATF2 TEAD4 ESRRA ELF5 NF1 NR2F6 JUNB BACH2 FOSL1 LHX1 NFE2 NR2F2 ERG ETV1 FOSL2 HNF1A SPI1 ATF7 GABPA NR4A1 TEAD1 BATF MEF2D FLI1 ATF3 ELF4 EHF DLX3 TF ELF3

Column: 41467_2022_34854_MOESM4_ESM.xlsx-Fig_4b-MI
Genes (16): LHX1 DLX3 CTCF NR2F2 STAT1 STAT4 NR4A1 CTCFL NR2C2 HNF1B HNF4A NR2F6 PPARA HNF1A ESRRA TF

Column: 41467_2022_34854_MOESM4_ESM.xlsx-Fig_4b-SI
Genes (27): FOSL1 GABPA BATF TEAD4 ELF5 TEAD2 JUNB ELF4 TF ATF1 ATF7 TEAD3 ETV1 SPI1 ATF3 FOSL2 ETV4 BACH2 ELF3 TEAD1 ATF2 EHF ATF4 FLI1 MEF2D ERG NFE2
